Paper: PMC13617204
Gene lists read by software from the paper's tables and supplementary files (Rummagene). Names were converted to human gene symbols, whatever the organism studied; row order is not kept.

Column: BRB3-16-e71773-s001.docx-1-Genes
Genes (10): IL6, NLRP3, JUN, IL10, JAK1, DRD2, GAPDH, MMP9, IL4, STAT3
